Paper: PMC10195037
Gene lists read by software from the paper's tables and supplementary files (Rummagene). Names were converted to human gene symbols, whatever the organism studied; row order is not kept.

Column: Table1.docx-0-Subject
Genes (5): C2 C3 C4A C5 C6
